Source: Rummagene, which extracts columns of genes from supplementary tables. Genes are given as human symbols even where the study used another organism, and not in the table's order.

Genes (5): AKR1C1, AKR1C2, AKR1C3, AKR1C4, AKR1D1
Column: v1.xml-Table_1-Gene

Paper: PMC3038333
